Paper: PMC5794471
Source: Rummagene, which extracts columns of genes from supplementary tables. Genes are given as human symbols even where the study used another organism, and not in the table's order.

Column: FEB4-8-279-s002.xlsx-Supplementary_Table_1-Gene
Caption: identified. The original MTIs from the miRWalk and miRTarBAse databases are listed in Tables **S1**  Table S1. The original miR–target interactions from the miRWalk database  Click here for additional data file
Genes (159): STRIP2, DTNA, EME1, WDR72, CACNA1H, CADM3, GRIA4, AMER2, MPPED1, PCP4L1, PAK5, TENM1, POU4F1, KRT7, SLC9A4, CHRNA4, OPCML, ADAMTS12, WSCD2, MEX3A, CAP2, PMEPA1, CASR, ACSL6, MYOCD, ATP2B4, KLHL4, ATP2B2, ATP2B3, MYEF2, CDC6, NAP1L2, NTNG1, GPR158, ADAMTS2, TMEM196, HS6ST3, ALOX12, ALPG, AQP4, HMGA2, SLC6A4, KCNA2, LRCH2, CPLX2, CXCL11, ELAVL4, ENPP3, MC2R, ADAM12, SLC8A2, MAT1A, TMEM74, MELTF, NMBR, GPR155, SLC35F1, STK32A, JAKMIP2, TAC1, STAB2, PEG3, RSPO2, EPHA7, USP2, HAVCR1, RDH16, PRIMA1, RELN, SCUBE2, ST6GAL2, TRIM71, NDRG4, ACAN, HMGCLL1, ATRNL1, ZNF365, MMP11, M1AP, GJB7, ST8SIA3, ELFN2, HOXA9, DLG2, MAPK4, ADCY2, ZNF469, AQP2, GRIK3, SLCO1A2, NLGN1, XPNPEP2, AOC3, BMP3, KCNQ5, FRMPD4, MSRB3, PGR, NRXN3, TNFRSF11B, VEGFD, TOP2A, GPM6B, KCNA1, CEMIP, CLSPN, PRUNE2, CDK6, SNAP25, IGSF11, SLC6A15, TMEM236, APOA1, DNAAF3, HTR2C, LIX1, ANGPTL3, CELSR3, ABCA9, MAL, GBP5, ZNF695, BAAT, ARC, NIBAN1, AKAP6, NR4A3, NPTX1, HLF, ZNF385B, RIC3, PPP1R12B, CALD1, SIX3, FOXP2, NEFM, GABRG1, SLC5A7, NOS1, NEGR1, KCNMA1, NXPH1, TUB, CNTN2, CKB, SYNPO2, PNMA5, AR, SORCS1, FAXC, CXCL6, PLN, TRIM72, NEXMIF, MMP8, MCM10, HOXB9, NBEA, HOXC11

Column: FEB4-8-279-s003.xlsx-Sheet1-Target_Gene
Caption: original MTIs from the miRWalk and miRTarBAse databases are listed in Tables S1 and **S2**  Table S2. The original miR–target interactions from the miRTarBAse database  Click here for additional data file
Genes (41): EPHA7, IGF2BP1, IL11, MMP11, NRXN1, SEMG2, CLSPN, NR4A3, SLC6A15, APOA1, TRIM72, HAVCR1, FLNA, HMGA2, CENPF, PRUNE2, AKAP4, IQGAP3, ANXA1, TRIM71, CXCL1, CBY2, CKB, ALPG, KRT7, CASR, ANGPTL3, ADAM12, COL1A1, PCP4L1, MAMDC2, REEP2, KIF4A, MC2R, HOXA9, MPP2, PRSS21, SH3GL3, ARC, ZNF695, CDK6
